Paper: PMC5237276
Source: Rummagene, which extracts columns of genes from supplementary tables. Genes are given as human symbols even where the study used another organism, and not in the table's order.

Column: 12977_2016_Article_325.nxml--Gene
Caption: demonstrated multiple unique integration sites (number of unique integrations sites per 150,000 cells was **2**)  HIV integration sites in latently infected cell linesAC079807.4UBA2NT5C3ASLC25A25-ASEPT1NPLOC4DEAF1CBX5FUBP1PPP5CSEC16ASLC25A12KDM6A
Genes (11): NT5C3A NPLOC4 PPP5C DEAF1 UBA2 SLC25A12 FUBP1 KDM6A SELENOI CBX5 SEC16A
